Paper: PMC12259234
Gene lists read by software from the paper's tables and supplementary files (Rummagene). Names were converted to human gene symbols, whatever the organism studied; row order is not kept.

Column: szaf025_suppl_supplementary_tables_s1-s6.docx-5-Unnamed_0
Genes (19): ZEB2 CD28 IL2RB PDCD1 GZMA CD44 HIF1A SOCS2 IKZF2 LAG3 IKZF1 GZMB GZMK IL7R HAVCR2 EOMES ICOS CTLA4 PRDM1
